Paper: PMC7552565
Gene lists read by software from the paper's tables and supplementary files (Rummagene). Names were converted to human gene symbols, whatever the organism studied; row order is not kept.

Column: 13578_2020_Article_479.nxml--Regulators
Caption: in many cellular RNA processes, including transcription, splicing, nuclear transport, degradation, and translation (Fig. **1**)  The biological functions of m6AMETTL3, METTL14, WTAPFTOALKBH5YTHDC1HNRNPA2B1HNRNPCYTHDF2HuRMETTL3FMRPYTHDF1ZCCHC4
Genes (10): FMR1 HNRNPC YTHDF1 YTHDC1 ZCCHC4 ALKBH5 HNRNPA2B1 YTHDF2 FTO METTL3
